Paper: PMC11781117
Gene lists read by software from the paper's tables and supplementary files (Rummagene). Names were converted to human gene symbols, whatever the organism studied; row order is not kept.

Column: DataSheet3.csv--SYMBOL
Genes (1154): SLC34A1 YTHDC2 SLC20A2 SPATA31C2 CIMIP5 SMC5 C3AR1 KLC2 SLC38A11 LRRC56 ZCCHC3 SHC3 SLC50A1 OR6C3 ZDHHC23 LRRC51 HIC2 SLC6A9 CDC25A CCDC6 SLC7A8 OR6C68 CCDC30 PIK3C2G RUNDC3A CCDC34 UNC5CL ZC3H10 SLC22A12 C5orf47 GCFC2 SLC35F5 SLC9A1 BNC2 SHC2 SLC22A2 CC2D2A MBL2 SLC5A10 RUNDC3B CLEC6A GPRC5D TNRC6C SIGLEC7 CYP2C9 SEC24C SLC4A1 SLC2A11 TACC2 ATP6V1C2 PABPC3 SLC22A13 ORC2 RC3H2 SLC9A6 LRRC9 ZC3H18 SLC23A2 PYCR1 SLC39A5 C6orf62 SLC22A6 PHC2 TRAPPC3L C2CD5 SLC28A2 LRRC34 C2orf42 UQCC3 SLC2A14 CXCR1 OR6C2 CCDC91 EXOC3 ANAPC2 DNAJC5B H2BC3 ZCCHC7 NT5DC3 ERCC2 SLC22A11 SEC22A PRRC2B OR4C6 MAMDC2 CLEC3A SLC26A5 TNRC6A MAP1LC3A ZDHHC2 CCDC61 UNC50 SLC25A36 APOBEC3G CDC23 SLC30A5 CFHR4 RIC3 CACFD1 SLC39A12 LRRC61 SLC6A8 SLC25A40 C9orf152 DYNC2I1 MYBPC2 SEC24B C1RL ERGIC3 TSC22D3 SLC8A2 CLEC3B CDC34 CHAC2 CLEC2L APOBEC3A GPC3 ARPC5L TTC32 SPATA31H1 CFHR1 SERINC5 SLC25A17 TLDC2 TSC22D1 SLC22A17 ZC3HAV1 RFC5 C20orf141 SLC35G2 ARMC2 ZC2HC1B LOC728743 SDR9C7 C2 OR13C2 SLC39A11 DNAJC9 MYBPC3 CC2D2B PNRC2 ZC3HAV1L ERCC5 SLC25A47 ZC3H13 SEC31A SLC38A2 DYNC2I2 SLC6A13 SLC24A5 SLC66A1 HERC6 KIFC3 H2AC21 PSMC3 PYDC2 LRRC7 ASCC2 PSORS1C2 SLC5A4 SLC6A4 C8A APOBEC3D LRRC37B CFI EXOC5 SLC25A11 PCDHGC5 PLAC9 CCDC73 TTC39B LAMC2 SLC38A1 XRCC3 ISOC2 TRPC5OS ARRDC2 GTF3C5 RCC2 OR14C36 SLC25A2 BIVM-ERCC5 SLC25A23 MAP1LC3B2 SKIC3 C3orf38 C5orf46 SLC35B2 SLC22A25 GTF3C3 TTC21B TTC7B SLC29A3 FOXC2 ASPSCR1 SNAPC2 C6orf141 ARMC7 BLOC1S6 C9orf78 SLC6A20 SLC35A5 SLC28A1 THOC6 HCFC1R1 ZDHHC9 KLRC3 SPMIP4 CHIC2 CCDC97 HOXC9 EFHC2 LRRC72 MUC5AC PRRC2C HDAC2 OC90 LRRC66 PPIL6 DNAJC30 CCDC62 TSC22D2 NFATC3 CX3CR1 TTC9B ARMC9 MAGEC2 ARMC5 SLC25A30 SLC5A7 SLC66A2 H3C6 SLC25A37 SLC35F4 OR7C2 C9orf72 LRRC57 SIGLEC5 H4C3 NLRC5 OR6C74 DCDC2 SLC30A7 C9orf40 SLC29A1 EDC3 CDC27 SLC51B DSC3 ZDHHC5 CFHR3 CIMIP6 SSC5D CCDC70 BLOC1S2 SLC22A1 SLC25A27 STAC3 CCDC63 G6PC2 UQCR11 APOBEC3B TTC9 SMC2 H4C2 SPATA31G1 GIPC3 C6orf118 TSC2 C2orf68 SLC25A39 GPC6 VWC2 EMC3 SLC6A14 LUC7L C6orf132 SLC25A33 SEC23A SLC5A9 MUC5B ERGIC2 KIFC2 KLHDC9 NT5C3B LRRC39 APOBEC3C C2orf76 SLC7A13 CRTC2 SIGLEC9 ZC3H11C DNAJC27 TRAPPC2L C2CD4A SEC23B CCDC24 G6PC3 BRCC3 SLC25A6 QNG1 ZC3H3 SLC25A35 CCDC77 C20orf173 SLC2A9 C2orf72 SLC35D3 SAC3D1 THOC7 TTC22 SLC9A9 NHERF2 LRRC8A DMRTC2 UQCRC2 CCDC74A C22orf31 PLSCR1 CDC37L1 ZC3H7B ZC3HC1 EXOSC2 DYNC2H1 DOC2B C20orf202 VDAC3 CCDC60 SLC26A9 CIMIP1 LRRC38 BLOC1S4 DNAJC28 SLC20A1 CCDC9B TTC28 SLC4A5 SLC6A3 SMARCC2 EXOC7 SLC25A48 ARMC3 TRAPPC3 SLC66A3 ACE2 RC3H1 TRAPPC6B SLC25A29 POC5 FNDC3B EXOC3L1 GPC2 C2CD4C ABCC6 LRRC28 SEC61A1 SLC25A53 H2BC21 ST6GALNAC3 SLC38A5 SLC6A15 C5orf34 CLEC4A H2BC26 SLC26A11 SLC35E3 CLEC2D HOXC6 UBAC2 SLC37A3 XRCC5 C3 WASHC2C CFHR2 TRPC4AP ERCC6 SLC25A22 SLC3A2 LRRC37A2 SLC8A1 THOC3 TTC27 SLC51A ERCC6L2 FAM194C DYDC2 THOC2 TANC2 SLC7A10 ZIC5 NT5DC2 SLC8B1 AKR1C3 ARPC2 DNAJC25 TTC7A C2orf80 LRRC8B ZC3H12C ARRDC3 TTC39A KLHDC8B DRC3 ABCC9 ORC5 C21orf140 IL6 SLC3A1 IQSEC2 C21orf58 C5 SEC61A2 CIMIP7 TMC3 SLC4A2 BLOC1S3 ASIC2 GSC2 SLC35A3 OR13C5 TTC21A FNDC9 TTC23 KLHDC7B MISO1 SLC30A1 CUEDC2 NLRC3 CLIC2 SLC2A3 OR6C6 SLC25A32 SDR16C5 TEDC2 RAC2 ATP5MC2 DNAJC25-GNG10 TUSC2 SEC22C SLC35G4 SLC25A15 LRRC3 UNC5D UNC5C KLHDC3 HDAC3 SLC30A4 CCDC28B SLC39A8 SLC39A13 NACC2 FNDC3A DRC2 SLC9A8 SLC31A1 C6orf120 CCDC22 SLC2A4RG SLC36A4 TCEANC2 LRRC4B H2AC25 C6orf136 SPTLC3 ST6GALNAC6 TTC38 C1QC CXXC5 SLC9A5 SLC31A2 SLC22A5 ABCC5 BLOC1S1 BIRC7 CWC22 SLC27A5 MAP1LC3B CLIC5 C9orf85 DEMA1 OR13C3 WWC3 DNAJC7 CWC25 DNAJC2 SLC39A9 SLC35D1 AKAP19 LRRC3B NPC2 SLC23A3 SLC6A18 SCFD1 C2orf15 CFAP90 PIK3C2A UNC5A OR6C75 DNAJC6 CCDC7 HDDC3 SLC39A4 SLC9B1 TTC31 TRAPPC5 NOC2L ZCCHC2 OR6C76 SLC25A42 LRRC63 DECR1 CLEC7A SLC25A20 RAC3 KLHDC2 SEC31B LRRC58 BACE2 SLC38A10 HDAC5 SLC35E4 ZCCHC9 WWC2 CCDC32 HAVCR1 SLC27A2 SLC34A3 ZC2HC1C SEC23IP CCDC71 SLC9B2 SLC25A1 EMC2 AKR1C2 RIC8A KCNC2 TTC3 SLC4A4 SLC6A19 MTARC2 TXNDC5 ZC3H14 SLC38A7 TMTC2 ZC3H8 EXOSC6 CDC25B H2BC9 APOBEC3H C4B_2 THOC5 GRXCR1 ADISSP NOC3L SKIC2 MUC20 C5orf15 DNAJC3 PGRMC2 SLC35A1 SLC6A17 WFDC9 CATSPERT SDC2 SLC2A2 DMAC2 MCCC2 ARMC6 UNC79 TACC3 SLC35D2 CCDC50 C2CD4B ZC3H11A H2AC7 SLC25A34 ABCC3 C22orf23 TTC39C SLC6A16 EMC7 H2AC6 MAGEC3 OR6C70 MASP1 CCDC3 ZC3H12B IL6R SLC39A3 UNC5B SLC22A10 SLC2A5 OR13C9 ECHDC2 NHERF1 SLC4A7 IGDCC3 LUC7L2 ASCC3 SLC5A5 DSC2 SLC25A25 CCDC69 LRRC20 ZDHHC22 SLC25A41 GPRC5C SLC9A4 PLXDC2 SLC6A5 SLC4A3 SLC27A3 LRRC55 LRRC26 EXOC3L4 GIPC2 SLC6A1 CFB EMC6 SLC25A45 CDC37 CCR1 TTC29 C7orf57 CASC3 XRCC2 C6 TMC6 ZC3H7A SLC22A3 NT5C3A C3orf80 SLC7A4 SLC2A12 LRRC52 CLIC3 GJC2 SLC9A7 CD55 HDAC7 C1QB MBLAC2 TTC6 CCDC57 EXOC2 CCDC78 MUC3A LRRC36 DCDC2C SLC26A1 SLC35G6 ZC3H15 SLC25A18 LRRC69 SLC2A4 SULT1C3 CCDC25 ZIC2 ST6GALNAC2 C1R DMAC2L CCDC90B SLC22A9 SMC6 SLC35A2 VDAC2 C3orf52 DEPDC5 RIBC2 SLC52A3 WASHC2A TNRC6B SLC35B1 DYNC2LI1 APC2 SLC25A14 SLC30A6 PEX39 ZDHHC7 SLC39A1 TRAPPC2 C2orf78 ARRDC5 SEC61B SLC37A4 H4C6 UQCR10 KLHDC7A SLC39A2 DNAJC22 PRR23E SLC35F3 SLC24A1 NT5C2 CCDC9 SLC27A1 SLC22A7 KCNC3 GPC5 TMCC2 SLC35F1 PCDHAC2 H4C5 WASHC5 SLC6A2 SLC38A8 SLC22A4 C20orf96 NDUFC2-KCTD14 CSDC2 C1QBP SLC7A7 SLC38A9 FUNDC2 HOXC5 TTC23L SLC27A4 C4A SLC26A8 SLC9C2 C21orf91 SLC25A21 HCFC2 SEC63 MCMDC2 RNPC3 ZC3H12D SLC30A8 SLC7A3 APOC2 SNAPC3 ELAC2 CFH ZIC3 SLC35F2 H2BC6 SLC29A2 SPC24 SLC6A11 SLC7A9 TTC5 FLVCR1 TTC34 OR5AC2 SLC35G1 TRPC3 MPC2 C6orf52 HDAC9 C9orf50 CR1 SLC4A8 NR2C2AP CMC2 PIK3C3 C4BPB MC1R ANAPC7 MUC21 SLC25A24 H3C3 C2CD4D BIRC3 SLC5A12 LRRC32 SLC35E2B LRRC74B CCDC71L CPXCR1 TRAPPC9 SLC2A8 CDC20B HYCC2 SLC25A46 LRRC23 SLC36A1 MASP2 STC2 C20orf203 CCDC68 MORC3 CC2D1B GGTLC2 CYLC2 TNNC2 SLC25A28 NHLRC2 SLC38A6 SLC25A16 TACR1 UNC93B1 NHLRC3 TTC24 SERINC3 DRC7 SEC62 SLC37A1 ERCC3 SLC35E1 LRRC37A3 AMMECR1 CHLSN IL6ST ZDHHC3 TMC2 DEPDC7 SLC25A12 SLC33A1 APOBEC2 CCDC51 IFT56 XRCC6 CLEC2B SLC39A10 CCDC39 SLC36A2 PRAC2 SLC38A3 NDUFC2 CCR10 SLC22A23 SLC7A14 C22orf42 C6orf15 MRC2 C7orf33 SLC5A11 SLC36A3 SLC7A2 SLC25A19 XCR1 RIC8B DCDC2B ASIC5 EPPIN-WFDC6 MORC2 C9orf43 SLC2A7 SLC35B4 ERC2 SLC24A4 SLC25A38 AOC3 SNAPC5 CRTC3 SLC25A51 MUC6 C22orf39 RUSC2 WASHC3 WFDC6 C3orf62 PCDHGC3 SLC22A31 MC5R FNDC7 SLC2A10 SLC28A3 SLC25A5 TC2N EXOC3L2 SLC4A10 SLC30A9 C9 TRAPPC6A TMC5 MCFD2 LRRC73 C6orf47 H2BC7 ORC3 BIRC2 SLC5A2 ZCCHC24 LRRC30 ST6GALNAC5 LUC7L3 LRRC24 CFAP184 HERC5 TRPC5 CC2D1A SLC35H1 BLOC1S5 SLC8A3 SLC26A6 NR3C2 SLC5A1 SULT1C2 GTF3C6 SLC30A2 SLC2A6 LRRC3C TRPC7 C7orf25 C6orf163 ABCC2 H3C2 SMC3 SLC30A10 EXOSC3 RSRC2 ERCC6L CCDC28A TAC3 BIRC5 SLC2A13 ORC6 C6orf89 SLC26A4 H4C9 ZDHHC6 MAP1LC3C LAMC3 SLC25A52 SLC22A16 SLC30A3 OR4C3 BBC3 C4B CLEC9A DNAJC5G SLC35G3 CFDP1 EXOC6 CEP15 CCHCR1 SLC27A6 EXOSC5 SLC35F6 SLC4A11 TUSC3 TXNDC9 LRRC31 PABPC5 C2orf81 EXOSC7 CDC73 TMC7 C5orf63 PIK3C2B LRRC70 LRRC25 EPCIP SERINC2 DOC2A FMC1-LUC7L2 SLC9A3 LRRC2 SLC22A24 EXOC6B SLC25A4 SLC34A2 FNDC5 C5orf24 SLC7A11 APOBEC3F MUC22 TSLIG2 SLC9A2 TMCC3 MUC2 UNC93A LRRC59 SLC7A6OS TMTC3 C4BPA PSMC6 CFHR5 SLC25A3 SLC35A4 CLEC5A EXOSC9 ZDHHC21 SHOC2 SLC22A15 CCDC27 HDDC2 KLC3 SLC39A6 C9orf57 C5AR2 NR2C2 H4C7 WFDC2 H2BC5 SEC22B SLC25A10 TXNDC2 RFC3 LRRC27 VWC2L AOC2 C2CD3 C1S C5AR1 EMC9 ASIC3 IQSEC3 SLC37A2 CDC20 SLC5A6 HERC2 EPC2 SIGLEC6 SCGB1C2 ZC3H4 KHDC3L LRRC75B SLC52A2 GPRC6A SEC24D IFT70A CR1L SLC25A43 SLC29A4 ZC3H12A SLC2A1 BIRC6 SPTLC2 CDC25C C8B C2CD2L ZDHHC24 SLC22A8 GCC2 C22orf15 SLC7A5 TTC9C H3C7 SLC24A2 LOC728392 SLC7A6 SH3TC2 MC2R SLC39A7 SLC22A14 CCDC66 STAC2 CCDC59 TRPC6 CCDC93 SLC35C1 CLEC2A ANAPC5 PSMC2 SLC5A8 SLC25A44 PRRC2A C6orf58 SLC5A3 SLC25A13 C9orf153 C5orf22 PPTC7 SLC38A4 SEC61G CDC26 HDAC6 SLC26A7 SLC4A1AP DNAJC5 NFATC2 NFATC2IP CCDC33 SLC32A1 KLRC2 WFDC3 ARPC5 LRRC74A MUC7 SCFD2 SMOC2 SLC67A1 SLC23A1 CCDC38 TTC36 C5orf52 MC3R C1QA C7 C2orf66 ZC2HC1A C3orf70 POPDC2 TSC22D4 CCDC54 FAXDC2 PSMC5 EVC2 TTC33 CLIC6 C5orf58 PSMC3IP C2CD2 SLC39A14 CFD GPRC5A SLC26A3 SDC3 DNAJC21 APOC3 CDC5L SLC6A7 HERC3 DNAJC24 LRRC37A LRRC71 CDC7 ZFC3H1 OR6C65 POPDC3 CWC27 KLHDC8A SLC35G5 SLC9C1 SLC24A3 SPC25 OR2C3 GPRC5B AMMECR1L GJC3 SEC24A C3orf18 NCR1 SLC26A2 H2AC20 UQCC2 GTF3C2 SLC6A12 CCDC92 SLC6A6 C20orf144 PHC3 SLC7A1 SLC4A9 CDC6 ATP5MC3 SLC35B3 LRRC75A SPMIP6 ATP2C2 ZC3H6 ECHDC3 SLC25A26 CCDC74B SC5D WFDC5 C3orf22 C2orf69 RFC2 SLC25A31 SLC52A1 ZDHHC20

Column: DataSheet6.xlsx-Sheet1-SYMBOL
Genes (51): F12 C3 C7 C5AR2 TFPI CR1 F5 F10 C1QC C5 C4B C4BPA KNG1 C1S CFB C4BPB C6 MASP2 F8A2 C8G KLKB1 CD59 A2M SERPING1 SERPINC1 F7 F11 F8A1 C1QA LMAN2 C9 F9 CFI CFP CFH PLG C4A C8A IL6R KLK1 C2 F2 MASP1 C3AR1 IL6 F3 CD55 F8A3 C1QB FGA C1R

Column: DataSheet11.pdf-1-Unnamed_0
Genes (11): MASP2 IL6 CD59 CD55 MASP1 OCA2 CR1 FH MBL2 CFI IL6R

Column: DataSheet11.pdf-2-Unnamed_2
Genes (11): F7 F2 F8 F5 F9 F11 TFPI F3 F10 F12 A2M
